Gene lists read by software from the paper's tables and supplementary files (Rummagene). Names were converted to human gene symbols, whatever the organism studied; row order is not kept.

Genes (5): C6 C4A C5 C2 C3
Column: medi-102-e33873-s001.xlsx-dd-ff0066

Genes (6): C2 C7 C6 C3 C4A C5
Column: medi-102-e33873-s001.xlsx-dd-Unnamed_9; medi-102-e33873-s001.xlsx-dd-Custer

Paper: PMC10289785
